Paper: PMC11851133
Gene lists read by software from the paper's tables and supplementary files (Rummagene). Names were converted to human gene symbols, whatever the organism studied; row order is not kept.

Column: ALZ-21-e14512-s002.docx-2-Genes
Genes (20): CLK1, CREM, CSMD1, DNAJB1, DNAJB6, FMNL2, HNRNPU, HSP90AA1, HSP90AB1, HSPA1B, HSPB1, MT-ATP6, MT-CO2, MT-ND2, MT-ND3, P4HA1, PLOD2, PTGES3, RPS6KA3, SLC38A2

Column: ALZ-21-e14512-s002.docx-2-Unnamed_1
Genes (20): CALCOCO2, DHFR, FAM13A, FOSL2, FXR1, GBE1, MPDZ, MT-ND4, NAA16, NEDD4L, OSBPL1A, PELI1, PGK1, PTMS, S1PR1, SLCO4A1, STARD4, STAU2, TSC22D3, YY1

Column: ALZ-21-e14512-s002.docx-2-Unnamed_2
Genes (20): ANKRD12, ARL5B, CNST, CRIM1, GPBP1, LDLR, MLKL, MORF4L1, NDRG1, PLEKHG1, QKI, RANGAP1, SESTD1, SLC2A3, ST8SIA6, STAT3, TMTC2, UBE2D3, USP34, UVRAG

Column: ALZ-21-e14512-s002.docx-2-Unnamed_3
Genes (20): ACTN4, CARHSP1, CLEC1A, DYSF, FGFR1, FOXO3, G3BP1, HNRNPH1, HP1BP3, INTS6, MTCH1, PDS5B, RAB21, RHOJ, SGPP2, SPEN, ST3GAL6, STAG2, TPM4, TRIM26

Column: ALZ-21-e14512-s002.docx-2-Unnamed_4
Genes (20): ACTN1, ANKRD17, ARIH1, CSGALNACT1, CSNK1A1, ELL2, FES, HIF1A, INPP5D, KAT6A, KIF13A, PIK3C2B, PTPN14, RAPGEF5, SEMA6B, SIK2, SMARCA2, SORBS1, SYTL4, TRIM56

Column: ALZ-21-e14512-s002.docx-2-Unnamed_5
Genes (18): AEBP2, ATP11C, ATP1B3, CEP112, FANCC, GNA14, MAGI1, MECOM, PHF21A, PPP3CA, PTPRE, RFX3, RPS6KA5, RTN1, ST7, TTBK2, TWSG1, ZMYM2

Column: ALZ-21-e14512-s002.docx-3-Genes
Genes (20): AGO2, ANO6, ASRGL1, ATP1B3, BACE2, CALCRL, CMIP, CNST, DNAJB1, DOCK4, ECE1, FAM107B, FRMD4B, HSPG2, IQCJ-SCHIP1, ITGA10, ITGA2, KCTD8, LRRC1, MACF1

Column: ALZ-21-e14512-s002.docx-3-Unnamed_1
Genes (15): MAGI1, MCTP1, MYO1D, PLAUR, PTGES3, PTPRE, RALGAPA2, SLC38A2, SNTB2, SPSB1, TGFBR3, TLL1, TSHZ2, ZNF385D, ZNF608

Column: ALZ-21-e14512-s002.docx-4-Genes
Genes (20): ABCG2, ANXA3, B2M, CAVIN2, GPR85, HEG1, HLA-C, HLF, IFI27, ITGA6, KLF2, KLHL5, LMO2, MFSD2A, PTPRB, RUNDC3B, SLC16A1, SLC2A1, SNED1, THSD4

Column: ALZ-21-e14512-s002.docx-4-Unnamed_1
Genes (19): ABCB1, ADIRF, AIF1L, ANKRD29, BTNL9, CD46, GALNT15, HERPUD1, IFI44L, IFNGR1, ITGA1, MCC, NHERF2, PARD3B, PARP14, SLC38A5, TFRC, USP54, WSB1

Column: ALZ-21-e14512-s002.docx-4-Unnamed_2
Genes (20): CCSER2, CTNNB1, EPSTI1, ERG, FAXDC2, GBP4, JCAD, LAMA3, MTUS1, MX1, NAALADL2, NR3C1, PCMTD1, PHKB, PODXL, QTMAN, STXBP6, TBC1D4, TMCC3, TMEM132C

Column: ALZ-21-e14512-s002.docx-4-Unnamed_3
Genes (20): ABCD3, CD34, CKB, DCLK1, EPHA3, FKBP9, HSPA12B, ITFG1, JAG2, LIMS2, MAP4, NEK3, PROM1, SH3BP4, SLC16A14, SLC30A1, SRGAP2C, TIE1, TNRC6A, XPR1

Column: ALZ-21-e14512-s002.docx-4-Unnamed_4
Genes (14): CHKA, DEGS2, EPAS1, FAM120B, KCTD3, LIFR, MYEF2, NPTN, NTNG1, PLLP, SEMA3G, SENP7, SLFN5, TMEM50B

Column: ALZ-21-e14512-s002.docx-5-Genes
Genes (20): ADK, ANAPC10, CKAP5, CYYR1, EMCN, FGD6, GALNT11, HSPA12B, MTM1, NBDY, PER3, RNF111, SKIC3, STIM1, TCERG1, TMX3, U2SURP, USP25, WDR20, WRN

Column: ALZ-21-e14512-s002.docx-5-Unnamed_1
Genes (20): APPL2, CDC14A, CLNS1A, CUL5, DNAJC10, DNAJC13, EXOC1, FAM135A, HEG1, JCAD, KLHDC10, LIMS2, NUDCD3, PREX2, PSMD1, SANBR, SPTLC2, TBC1D9B, XPR1, ZZEF1

Column: ALZ-21-e14512-s002.docx-5-Unnamed_2
Genes (20): ADAM15, ADCY4, DCAF8, DMXL1, FBXW11, GRB2, IREB2, ODF2L, PPIP5K2, PPP1R21, PRTG, PUM3, RECK, SCAF8, SH3BP4, SORBS2, SPAAR, TMCC3, TOX2, TRPC1

Column: ALZ-21-e14512-s002.docx-5-Unnamed_3
Genes (20): AGO4, APBB2, ARHGAP12, EFR3B, EPSTI1, FAM107A, FBXO38, FKBP9, IFNGR1, KATNBL1, KLHL5, LONP2, RBM25, RBM26, RPAP2, SECISBP2, SHPRH, TRMT11, TTC17, WDR43

Column: ALZ-21-e14512-s002.docx-5-Unnamed_4
Genes (20): AVL9, CIRBP, COA1, GPATCH8, KANK3, KLC1, MGLL, MIA2, MNAT1, MYEF2, PHC2, RUNDC3B, SBF2, SCMH1, SNED1, SNRK, TDRD3, TGFBR2, ZDHHC21, ZNF721

Column: ALZ-21-e14512-s002.docx-5-Unnamed_5
Genes (20): ABCD3, ACSL5, ARMCX4, BBS9, CEP192, GALNT15, HGSNAT, JAK2, KIAA0319L, MAPKAP1, PAPSS2, PARD3B, SCFD2, SH3D19, SHROOM4, SLFN12L, SMAD6, ULK4, VWA8, ZMAT1

Column: ALZ-21-e14512-s002.docx-5-Unnamed_6
Genes (20): CELF2, CFH, CP, ETS1, FLI1, GALNT17, GPC5, HLCS, JARID2, MCC, NAALADL2, NOSTRIN, PALMD, PKD2, RASAL2, RFTN1, SUMF1, THSD4, USP54, XAF1

Column: ALZ-21-e14512-s002.docx-5-Unnamed_7
Genes (18): ADGRF5, CHKA, CLIC5, DCLK1, FBXW2, HABP4, MAP4, MX2, NEK3, PPP3CC, RAC1, RANBP17, RAPH1, SPTBN1, TACC1, TEK, TLE4, ZNF91

Column: ALZ-21-e14512-s002.docx-6-Genes
Genes (20): AEBP2, ATF6, ATP1B3, BAZ2B, BSG, CALD1, CARHSP1, CCND3, CDK19, CENPP, COL18A1, CREBBP, CTNNA3, DNAJC5, DYM, MAST4, NEBL, PCDH9, POU6F2, UNC5C

Column: ALZ-21-e14512-s002.docx-6-Unnamed_1
Genes (20): EEF1D, EGFR, ERC1, FAM13A, FAM193A, GEM, GOLPH3, GRAMD2B, GRB14, HELZ, HSPA1A, HSPA1B, HSPH1, ISYNA1, ITGA11, JUND, KLF9, LTBP1, MED13, MICAL3

Column: ALZ-21-e14512-s002.docx-6-Unnamed_2
Genes (20): MKLN1, MT-ND1, MT-ND2, MTUS1, MXI1, NR4A3, NTRK3, P4HA1, PDE1C, PICALM, PLOD2, PPM1L, PPP1CC, PRELP, PRKG1, PTMS, PTPRK, RBM17, RFX3, SCAPER

Column: ALZ-21-e14512-s002.docx-6-Unnamed_3
Genes (20): APOLD1, BHLHE40, CDC42EP4, SLC25A25, SLC38A2, SLC6A12, SNX25, SSTR2, STIP1, SYTL4, TCF12, TGFB1, TJP1, TSC22D3, UBE2E1, USP15, YY1, ZFP36L1, ZIC1, ZNF407

Column: ALZ-21-e14512-s002.docx-6-Unnamed_4
Genes (20): COL27A1, CREBRF, ESYT2, GABARAPL1, HECTD4, HIC1, HNRNPU, ITIH5, JARID2, LPP, N4BP2L2, NR2C2, PARD3, POLR2H, RNF115, RNF152, SASH1, SMARCA1, SMG6, SOX5

Column: ALZ-21-e14512-s002.docx-6-Unnamed_5
Genes (7): ERBIN, SPPL3, STAG1, TACC2, VPS13A, ZBTB20, ZFHX3

Column: ALZ-21-e14512-s002.docx-7-Genes
Genes (20): CA2, CCDC3, CDH6, COXFA4L2, FGF1, GGT5, GUCY1A2, ITGB5, MYO1B, PAG1, PDE8B, PDGFRB, PTEN, PTN, RAPH1, SLC12A2, SLC1A3, SLC38A11, SLC6A1, SNRK

Column: ALZ-21-e14512-s002.docx-7-Unnamed_1
Genes (20): ADGRF5, AUTS2, BLCAP, C2CD2, CD9, CIRBP, DCN, FRMD3, GPC5, GRK5, GRM8, MED12L, MPPED2, P2RY14, PAPSS2, RAPGEF5, RERG, RGS5, SLC19A1, SNTB1

Column: ALZ-21-e14512-s002.docx-7-Unnamed_2
Genes (20): ACSS3, ADK, ARGLU1, ATP1A2, CYSLTR2, GRK3, GRM3, HIGD1B, KANK3, NHSL1, PDE5A, PID1, PRKN, PTPN9, RFTN1, SLC20A2, SPTBN1, TRPC6, ZEB1, ZSWIM5

Column: ALZ-21-e14512-s002.docx-7-Unnamed_3
Genes (20): BBS9, CPQ, CTDSPL, DGKB, DSE, EVL, FYN, KLHL23, LPL, MTSS1, PDE8A, PDZD2, PLCL1, PLXDC1, PPFIBP1, TESC, TRPC3, TTN, WLS, ZNF254

Column: ALZ-21-e14512-s002.docx-7-Unnamed_4
Genes (20): ADAP2, ANKRD36, ANO10, CHPT1, COBLL1, DAAM2, ITM2C, JAK1, LAMC3, LIN7A, LRMDA, MYO6, PIK3R1, PPARGC1B, PRKCB, RPS6KA2, SPECC1, SRSF5, STK39, TGFBR2

Column: ALZ-21-e14512-s002.docx-7-Unnamed_5
Genes (14): CCDC141, CNTN4, DNAAF9, ENDOD1, FEZ2, LBH, MMP16, PER3, PGRMC1, PIK3CD, PLA2R1, PLAC9, SMYD3, TNFRSF21

Column: ALZ-21-e14512-s002.docx-8-Genes
Genes (20): ACTN4, ATP1A2, C2CD2, CA2, CIRBP, COL4A2, CTNNBL1, CYSLTR2, DGKB, DKK3, EVL, FGF1, GRM3, GRM8, MLLT3, MPPED2, PCBP3, PDE8A, REV3L, SLC12A2

Column: ALZ-21-e14512-s002.docx-8-Unnamed_1
Genes (20): CUL3, DDX5, DLGAP4, EDIL3, ERCC8, GRK3, MPRIP, NFASC, NKD1, PDGFRB, PLEKHG2, PLEKHG3, PPARGC1B, RFTN1, SLC19A1, SLC20A2, SLC6A1, SYT1, TMEM168, TPM1

Column: ALZ-21-e14512-s002.docx-8-Unnamed_2
Genes (14): CFLAR, GRK5, HLCS, LIN7A, MAP1B, MAP4, NHSL1, RIPK1, RPS6KA2, SKIC3, SLC2A12, TNS3, UGGT2, USP13
